Paper: PMC9880519 (part 3 of 9)
Gene lists read by software from the paper's tables and supplementary files (Rummagene). Names were converted to human gene symbols, whatever the organism studied; row order is not kept.

Column: PUL2-13-e12191-s003.xlsx-Sheet1-Unnamed_167
Caption: their association with complicated COVID‐19 infection. The endophenotype‐associated genes can be found in File **S3**  Supporting information  Click here for additional data file
Genes (12): CALR COG2 GINS3 HRG IL2RB ITGAD KALRN MYBPC3 RAD52 SLC19A1 SREBF1 TF

Column: PUL2-13-e12191-s003.xlsx-Sheet1-Unnamed_168
Caption: their association with complicated COVID‐19 infection. The endophenotype‐associated genes can be found in File **S3**  Supporting information  Click here for additional data file
Genes (12): ACVRL1 CDCA7L F12 GDF15 HDAC2 HMOX1 HSPA4 IL7R PTPRS RBBP8 TCN2 TFR2

Column: PUL2-13-e12191-s003.xlsx-Sheet1-Unnamed_169
Caption: their association with complicated COVID‐19 infection. The endophenotype‐associated genes can be found in File **S3**  Supporting information  Click here for additional data file
Genes (12): ATP1B1 CPT1A DAGLA EDNRA ERAP1 IL9 PARK7 PIK3CB PLA2G1B SAMSN1 TIMP2 TREML1

Column: PUL2-13-e12191-s003.xlsx-Sheet1-Unnamed_170
Caption: their association with complicated COVID‐19 infection. The endophenotype‐associated genes can be found in File **S3**  Supporting information  Click here for additional data file
Genes (12): ADRB3 APOB CCL8 CYP2C9 DRC4 IGFBP3 IL10RB LIMD1 PLCG2 TCF7 THPO TP53

Column: PUL2-13-e12191-s003.xlsx-Sheet1-Unnamed_171
Caption: their association with complicated COVID‐19 infection. The endophenotype‐associated genes can be found in File **S3**  Supporting information  Click here for additional data file
Genes (12): ADH1C APOA1 CCL11 CNOT7 EPHX1 FAS IFIT5 LNX2 PURB SCGB1A1 TLR4 WNT1

Column: PUL2-13-e12191-s003.xlsx-Sheet1-Unnamed_172
Caption: their association with complicated COVID‐19 infection. The endophenotype‐associated genes can be found in File **S3**  Supporting information  Click here for additional data file
Genes (12): ADD1 ALDH1A1 ETV5 FOSL2 GPX1 IL13 IL2 NDUFS3 SCNN1A SIX4 SLC11A1 UCP2

Column: PUL2-13-e12191-s003.xlsx-Sheet1-Unnamed_173
Caption: their association with complicated COVID‐19 infection. The endophenotype‐associated genes can be found in File **S3**  Supporting information  Click here for additional data file
Genes (12): BRF2 EGFR FCGR3B GGT1 IL6R KCNAB2 MEGF6 MYD88 PIK3CA SFTPD TP53 VHL

Column: PUL2-13-e12191-s003.xlsx-Sheet1-Unnamed_174
Caption: their association with complicated COVID‐19 infection. The endophenotype‐associated genes can be found in File **S3**  Supporting information  Click here for additional data file
Genes (11): ABL1 CCR3 CYP2C18 DHRS7B GPX1 KLRC4 SPA17 SPARC SRXN1 TLR7 TNFRSF1A

Column: PUL2-13-e12191-s003.xlsx-Sheet1-Unnamed_175
Caption: their association with complicated COVID‐19 infection. The endophenotype‐associated genes can be found in File **S3**  Supporting information  Click here for additional data file
Genes (11): AURKB BRAF CCS DHFR NAMPT PDIA5 PHACTR1 SAA1 SFTPB TNFRSF1B TRIM27

Column: PUL2-13-e12191-s003.xlsx-Sheet1-Unnamed_176
Caption: their association with complicated COVID‐19 infection. The endophenotype‐associated genes can be found in File **S3**  Supporting information  Click here for additional data file
Genes (11): C3 CD3G FRK FUT8 IL1R2 NFKBIL1 PDGFRA PTK2 PTPN22 SEL1L TNFRSF1B

Column: PUL2-13-e12191-s003.xlsx-Sheet1-Unnamed_177
Caption: their association with complicated COVID‐19 infection. The endophenotype‐associated genes can be found in File **S3**  Supporting information  Click here for additional data file
Genes (11): ABL2 C2 C5 CD40 CD68 FKBP1B KIDINS220 NEK6 NPPA PTPRJ TCF7L2

Column: PUL2-13-e12191-s003.xlsx-Sheet1-Unnamed_178
Caption: their association with complicated COVID‐19 infection. The endophenotype‐associated genes can be found in File **S3**  Supporting information  Click here for additional data file
Genes (11): ACTR2 GSTO1 MCPH1 ORM2 PKD2 PTH1R RETN SH3RF3 TNFSF4 TRAF2 TXK

Column: PUL2-13-e12191-s003.xlsx-Sheet1-Unnamed_179
Caption: their association with complicated COVID‐19 infection. The endophenotype‐associated genes can be found in File **S3**  Supporting information  Click here for additional data file
Genes (11): ABCG2 ACTR3 CCR2 CDA KIR2DL5A MATK PON1 PRTN3 RIPK1 SELL USP9Y

Column: PUL2-13-e12191-s003.xlsx-Sheet1-Unnamed_180
Caption: their association with complicated COVID‐19 infection. The endophenotype‐associated genes can be found in File **S3**  Supporting information  Click here for additional data file
Genes (11): CDH23 ENPP1 FANCD2 HDAC9 RNASEL RPS27 SDC4 SELL SIN3A SRBD1 SRSF1

Column: PUL2-13-e12191-s003.xlsx-Sheet1-Unnamed_181
Caption: their association with complicated COVID‐19 infection. The endophenotype‐associated genes can be found in File **S3**  Supporting information  Click here for additional data file
Genes (11): CCL3 DCD DPP4 HIF1A IL22 KBTBD4 KIDINS220 PPIA SCNN1A SIRPA SIRT1

Column: PUL2-13-e12191-s003.xlsx-Sheet1-Unnamed_182
Caption: their association with complicated COVID‐19 infection. The endophenotype‐associated genes can be found in File **S3**  Supporting information  Click here for additional data file
Genes (11): ABCG2 ACE2 AGGF1 DNPH1 FPR3 GJB2 GPX1 NCF1 NR3C1 SCNN1A TLR7

Column: PUL2-13-e12191-s003.xlsx-Sheet1-Unnamed_183
Caption: their association with complicated COVID‐19 infection. The endophenotype‐associated genes can be found in File **S3**  Supporting information  Click here for additional data file
Genes (11): APOC3 GCLC GCLM IFRD2 LIPG NCR3LG1 OGN PPARD PPP1R15B SAA1 TET2

Column: PUL2-13-e12191-s003.xlsx-Sheet1-Unnamed_184
Caption: their association with complicated COVID‐19 infection. The endophenotype‐associated genes can be found in File **S3**  Supporting information  Click here for additional data file
Genes (11): CSF1 CYP3A5 IRF5 PINK1 PLAU RACGAP1 SLC40A1 SPI1 TLR7 XRCC1 XYLB

Column: PUL2-13-e12191-s003.xlsx-Sheet1-Unnamed_185
Caption: their association with complicated COVID‐19 infection. The endophenotype‐associated genes can be found in File **S3**  Supporting information  Click here for additional data file
Genes (11): FTO GNB1 HMOX1 IL10RA JMJD1C MIA3 MMP12 NEDD4L PARP1 SERPINA1 STAT4

Column: PUL2-13-e12191-s003.xlsx-Sheet1-Unnamed_186
Caption: their association with complicated COVID‐19 infection. The endophenotype‐associated genes can be found in File **S3**  Supporting information  Click here for additional data file
Genes (10): C4A CXCR2 CYP4A11 DHPS HLA-B LEMD3 MAPKAP1 MYO1D NOS1 SIGLEC5

Column: PUL2-13-e12191-s003.xlsx-Sheet1-Unnamed_187
Caption: their association with complicated COVID‐19 infection. The endophenotype‐associated genes can be found in File **S3**  Supporting information  Click here for additional data file
Genes (10): ATIC DNMT3A E2F7 FASLG GNB3 HSD11B1 HYAL2 NPPA STOM SURF4

Column: PUL2-13-e12191-s003.xlsx-Sheet1-Unnamed_188
Caption: their association with complicated COVID‐19 infection. The endophenotype‐associated genes can be found in File **S3**  Supporting information  Click here for additional data file
Genes (10): APOC2 CYP1A1 ERAP1 FNTB H2AC15 IL12A IL9 NFKB2 RAB14 STX4

Column: PUL2-13-e12191-s003.xlsx-Sheet1-Unnamed_189
Caption: their association with complicated COVID‐19 infection. The endophenotype‐associated genes can be found in File **S3**  Supporting information  Click here for additional data file
Genes (10): CES1 FGF6 H1-5 HMGB3 IRAK1 MYD88 PPARG PROCR USP8 ZNF622

Column: PUL2-13-e12191-s003.xlsx-Sheet1-Unnamed_190
Caption: their association with complicated COVID‐19 infection. The endophenotype‐associated genes can be found in File **S3**  Supporting information  Click here for additional data file
Genes (10): GNAQ GPRC5C IRF3 LRP6 MID1 NLRP3 PLAT PPIL1 ROMO1 SLCO1B1

Column: PUL2-13-e12191-s003.xlsx-Sheet1-Unnamed_191
Caption: their association with complicated COVID‐19 infection. The endophenotype‐associated genes can be found in File **S3**  Supporting information  Click here for additional data file
Genes (10): DNER GDF2 HYAL1 ITGA1 NMI NQO1 SH2B3 SLC22A4 TLR8 ZFP36L2

Column: PUL2-13-e12191-s003.xlsx-Sheet1-Unnamed_192
Caption: their association with complicated COVID‐19 infection. The endophenotype‐associated genes can be found in File **S3**  Supporting information  Click here for additional data file
Genes (10): CD28 CDKN2A CXCL3 CYP1A1 DBP EGLN3 FOXO1 KRAS PDE4D PTPN22

Column: PUL2-13-e12191-s003.xlsx-Sheet1-Unnamed_193
Caption: their association with complicated COVID‐19 infection. The endophenotype‐associated genes can be found in File **S3**  Supporting information  Click here for additional data file
Genes (10): CXCL2 ECE1 FABP2 FBXW7 FNBP4 GLG1 HLA-DQA1 IVD NOG SLC11A1

Column: PUL2-13-e12191-s003.xlsx-Sheet1-Unnamed_194
Caption: their association with complicated COVID‐19 infection. The endophenotype‐associated genes can be found in File **S3**  Supporting information  Click here for additional data file
Genes (10): AGTR2 EIF2S1 FUCA1 HRG IFT80 KIR2DL2 NUP160 POFUT4 SPP1 STX2

Column: PUL2-13-e12191-s003.xlsx-Sheet1-Unnamed_195
Caption: their association with complicated COVID‐19 infection. The endophenotype‐associated genes can be found in File **S3**  Supporting information  Click here for additional data file
Genes (10): ACADM BRAF CYP2E1 EDN1 EPOR ESR2 KDM4B KIR2DL3 NLRC3 SH2D2A

Column: PUL2-13-e12191-s003.xlsx-Sheet1-Unnamed_196
Caption: their association with complicated COVID‐19 infection. The endophenotype‐associated genes can be found in File **S3**  Supporting information  Click here for additional data file
Genes (10): ENG FLT1 HMGCR LDLR LPL MPO PTGER3 SIRT1 SPP1 TRIM28

Column: PUL2-13-e12191-s003.xlsx-Sheet1-Unnamed_197
Caption: their association with complicated COVID‐19 infection. The endophenotype‐associated genes can be found in File **S3**  Supporting information  Click here for additional data file
Genes (10): ENPEP HBB MED13L P2RY2 RAF1 RRM2B RYR3 SH2B3 SRSF6 TLR10

Column: PUL2-13-e12191-s003.xlsx-Sheet1-Unnamed_198
Caption: their association with complicated COVID‐19 infection. The endophenotype‐associated genes can be found in File **S3**  Supporting information  Click here for additional data file
Genes (10): CAT CCR2 GC IFNLR1 NOX4 PARN RASSF4 SELL SLA STKLD1

Column: PUL2-13-e12191-s003.xlsx-Sheet1-Unnamed_199
Caption: their association with complicated COVID‐19 infection. The endophenotype‐associated genes can be found in File **S3**  Supporting information  Click here for additional data file
Genes (10): ADAM33 CELF1 CYP1A2 FOXRED2 IFNL1 NFE2L2 NOS2 PPP1R9B PRR5L THBS1

Column: PUL2-13-e12191-s003.xlsx-Sheet1-Unnamed_200
Caption: their association with complicated COVID‐19 infection. The endophenotype‐associated genes can be found in File **S3**  Supporting information  Click here for additional data file
Genes (10): APP C5 CTLA4 CYP3A4 HLA-DPB1 MUC1 MYBBP1A NAT2 NPPA TBX2

Column: PUL2-13-e12191-s003.xlsx-Sheet1-Unnamed_201
Caption: their association with complicated COVID‐19 infection. The endophenotype‐associated genes can be found in File **S3**  Supporting information  Click here for additional data file
Genes (10): IL23R MASP2 MT-ND6 MUC2 NRAS PSRC1 RNF126 TCF12 TMT1A TSPAN15

Column: PUL2-13-e12191-s003.xlsx-Sheet1-Unnamed_202
Caption: their association with complicated COVID‐19 infection. The endophenotype‐associated genes can be found in File **S3**  Supporting information  Click here for additional data file
Genes (10): APLN BRAP CCR1 CFTR GNG7 LYAR MMP12 MT-ND5 MUC5AC RAB31

Column: PUL2-13-e12191-s003.xlsx-Sheet1-Unnamed_203
Caption: their association with complicated COVID‐19 infection. The endophenotype‐associated genes can be found in File **S3**  Supporting information  Click here for additional data file
Genes (10): ABCB1 CRKL ENC1 ESR2 MMP1 SARM1 SLC19A2 SMAD7 STAB2 STK26

Column: PUL2-13-e12191-s003.xlsx-Sheet1-Unnamed_204
Caption: their association with complicated COVID‐19 infection. The endophenotype‐associated genes can be found in File **S3**  Supporting information  Click here for additional data file
Genes (10): ABCC1 ADRB3 APOD EDEM2 GHRL IFIH1 IL12A MBL2 NBN TMEM38B

Column: PUL2-13-e12191-s003.xlsx-Sheet1-Unnamed_205
Caption: their association with complicated COVID‐19 infection. The endophenotype‐associated genes can be found in File **S3**  Supporting information  Click here for additional data file
Genes (10): APOM ARG1 FAS GAPDH HBB MICA PDE4D PSMA6 SCFD2 TRIB1

Column: PUL2-13-e12191-s003.xlsx-Sheet1-Unnamed_206
Caption: their association with complicated COVID‐19 infection. The endophenotype‐associated genes can be found in File **S3**  Supporting information  Click here for additional data file
Genes (10): APOA4 ARID4A CUL1 HGF IDH2 KRAS MIF PROC PTK2B RBMS2

Column: PUL2-13-e12191-s003.xlsx-Sheet1-Unnamed_207
Caption: their association with complicated COVID‐19 infection. The endophenotype‐associated genes can be found in File **S3**  Supporting information  Click here for additional data file
Genes (10): APOC1 CD38 CXCL9 DHX40 HLA-DQA2 ITGA3 KIF11 NINJ2 USP28 UVRAG

Column: PUL2-13-e12191-s003.xlsx-Sheet1-Unnamed_208
Caption: their association with complicated COVID‐19 infection. The endophenotype‐associated genes can be found in File **S3**  Supporting information  Click here for additional data file
Genes (10): ABO APOA2 C1orf198 CTSV CX3CL1 IDH1 MMP7 MMP8 RPS3 SDC2

Column: PUL2-13-e12191-s003.xlsx-Sheet1-Unnamed_209
Caption: their association with complicated COVID‐19 infection. The endophenotype‐associated genes can be found in File **S3**  Supporting information  Click here for additional data file
Genes (10): HLA-DRB1 IFNG IL12RB1 LMNA LYPLAL1 MPHOSPH9 NET1 POLR2L SMAD4 WNT2

Column: PUL2-13-e12191-s003.xlsx-Sheet1-Unnamed_210
Caption: their association with complicated COVID‐19 infection. The endophenotype‐associated genes can be found in File **S3**  Supporting information  Click here for additional data file
Genes (10): BTN3A2 CHIT1 CPEB2 FASLG IL6R MMP13 NODAL TIMM10 UBAC2 VCAM1

Column: PUL2-13-e12191-s003.xlsx-Sheet1-Unnamed_211
Caption: their association with complicated COVID‐19 infection. The endophenotype‐associated genes can be found in File **S3**  Supporting information  Click here for additional data file
Genes (10): GAN HLA-DQB1 IGFBP3 IL13 LACRT NIF3L1 NLRP3 NME7 PIK3CG PPARGC1A

Column: PUL2-13-e12191-s003.xlsx-Sheet1-Unnamed_212
Caption: their association with complicated COVID‐19 infection. The endophenotype‐associated genes can be found in File **S3**  Supporting information  Click here for additional data file
Genes (10): ARTN CHUK GP6 HBB HDAC6 IL19 IL5RA IRF5 LYST NOTCH1

Column: PUL2-13-e12191-s003.xlsx-Sheet1-Unnamed_213
Caption: their association with complicated COVID‐19 infection. The endophenotype‐associated genes can be found in File **S3**  Supporting information  Click here for additional data file
Genes (10): AP3S2 ATAD3B BMPR2 CAT CES1 CKS1B HLA-DPB1 HRG HSF1 IL15

Column: PUL2-13-e12191-s003.xlsx-Sheet1-Unnamed_214
Caption: their association with complicated COVID‐19 infection. The endophenotype‐associated genes can be found in File **S3**  Supporting information  Click here for additional data file
Genes (10): HLA-DPA1 HSPA1A JAK2 LACTB LONP1 NAT2 NDUFB6 PNPLA3 PPM1D RBCK1

Column: PUL2-13-e12191-s003.xlsx-Sheet1-Unnamed_215
Caption: their association with complicated COVID‐19 infection. The endophenotype‐associated genes can be found in File **S3**  Supporting information  Click here for additional data file
Genes (10): AGTR2 ALOX15B APOC1 CCR3 GC HHIP LEP PTX3 SETX UCP1

Column: PUL2-13-e12191-s003.xlsx-Sheet1-Unnamed_216
Caption: their association with complicated COVID‐19 infection. The endophenotype‐associated genes can be found in File **S3**  Supporting information  Click here for additional data file
Genes (10): ALDOC CPS1 DDX5 DYNC2I1 EPX HSPA1L IDH1 IRAK4 TNFRSF11B WRN

Column: PUL2-13-e12191-s003.xlsx-Sheet1-Unnamed_217
Caption: their association with complicated COVID‐19 infection. The endophenotype‐associated genes can be found in File **S3**  Supporting information  Click here for additional data file
Genes (10): AFP AKAP12 FCER1A HSPA1A IDH2 ITGB7 NR4A3 P2RY12 THBS2 WWTR1

Column: PUL2-13-e12191-s003.xlsx-Sheet1-Unnamed_218
Caption: their association with complicated COVID‐19 infection. The endophenotype‐associated genes can be found in File **S3**  Supporting information  Click here for additional data file
Genes (10): AGER CYP2C9 EIF5A2 ESR2 HLA-DQA1 LTA4H MMRN1 OAS3 TIMP2 TSC1

Column: PUL2-13-e12191-s003.xlsx-Sheet1-Unnamed_219
Caption: their association with complicated COVID‐19 infection. The endophenotype‐associated genes can be found in File **S3**  Supporting information  Click here for additional data file
Genes (9): APOH CYP1A1 HMGCR KDM5B NQO1 NR2F2 PKM TNFRSF1A XPA

Column: PUL2-13-e12191-s003.xlsx-Sheet1-Unnamed_220
Caption: their association with complicated COVID‐19 infection. The endophenotype‐associated genes can be found in File **S3**  Supporting information  Click here for additional data file
Genes (9): ABCA1 APC CBX8 CX3CR1 NHP2 SLC44A2 TNFRSF1B TRIM34 ZBTB49

Column: PUL2-13-e12191-s003.xlsx-Sheet1-Unnamed_221
Caption: their association with complicated COVID‐19 infection. The endophenotype‐associated genes can be found in File **S3**  Supporting information  Click here for additional data file
Genes (9): CHI3L1 CX3CL1 CXCL11 CYBA HLA-DPB1 OGDH RRM2 RXRA SGK2

Column: PUL2-13-e12191-s003.xlsx-Sheet1-Unnamed_222
Caption: their association with complicated COVID‐19 infection. The endophenotype‐associated genes can be found in File **S3**  Supporting information  Click here for additional data file
Genes (9): APTX CDKN2A CSF3 CYB5A HLA-DRB3 IL23R LAMA5 MAT1A PTPN1

Column: PUL2-13-e12191-s003.xlsx-Sheet1-Unnamed_223
Caption: their association with complicated COVID‐19 infection. The endophenotype‐associated genes can be found in File **S3**  Supporting information  Click here for additional data file
Genes (9): ALOX5 APOA5 CD276 DUSP1 HLA-E NCAN TERT TMCC1 UNC5A

Column: PUL2-13-e12191-s003.xlsx-Sheet1-Unnamed_224
Caption: their association with complicated COVID‐19 infection. The endophenotype‐associated genes can be found in File **S3**  Supporting information  Click here for additional data file
Genes (9): ADD1 CRP HTR2A IFIT1 KRT1 LY86 TF THSD4 TNFRSF13C

Column: PUL2-13-e12191-s003.xlsx-Sheet1-Unnamed_225
Caption: their association with complicated COVID‐19 infection. The endophenotype‐associated genes can be found in File **S3**  Supporting information  Click here for additional data file
Genes (8): CRHR1 DNAJC6 HSPA1B IFIT2 NOD2 PAK1IP1 SHMT1 TMEM161A

Column: PUL2-13-e12191-s003.xlsx-Sheet1-Unnamed_226
Caption: their association with complicated COVID‐19 infection. The endophenotype‐associated genes can be found in File **S3**  Supporting information  Click here for additional data file
Genes (9): ANKRD2 BAZ2B CASP8 HRAS HSPA1L IFI6 P2RY12 PDGFD PNPO

Column: PUL2-13-e12191-s003.xlsx-Sheet1-Unnamed_227
Caption: their association with complicated COVID‐19 infection. The endophenotype‐associated genes can be found in File **S3**  Supporting information  Click here for additional data file
Genes (9): CYBA EEF1A1 HLA-DQB1 IL17A ITGA11 MAP2K5 PLA2G7 SOD3 TBX21

Column: PUL2-13-e12191-s003.xlsx-Sheet1-Unnamed_228
Caption: their association with complicated COVID‐19 infection. The endophenotype‐associated genes can be found in File **S3**  Supporting information  Click here for additional data file
Genes (9): ANG FABP4 GRAP HLA-DPA1 IL5 PDCD10 PRDX4 RAB37 TRAF1

Column: PUL2-13-e12191-s003.xlsx-Sheet1-Unnamed_229
Caption: their association with complicated COVID‐19 infection. The endophenotype‐associated genes can be found in File **S3**  Supporting information  Click here for additional data file
Genes (9): APOC2 CHI3L1 DAPK3 EBF1 FADD HLA-DRB5 IDH1 IMPACT XRCC1

Column: PUL2-13-e12191-s003.xlsx-Sheet1-Unnamed_230
Caption: their association with complicated COVID‐19 infection. The endophenotype‐associated genes can be found in File **S3**  Supporting information  Click here for additional data file
Genes (9): AIMP2 DLC1 GSTM3 GUCY1B1 IQGAP2 IVD KIR2DL2 SLC30A8 TIMP1

Column: PUL2-13-e12191-s003.xlsx-Sheet1-Unnamed_231
Caption: their association with complicated COVID‐19 infection. The endophenotype‐associated genes can be found in File **S3**  Supporting information  Click here for additional data file
Genes (9): AKT1 CAMK2D CYP2E1 FCGR2A KIR2DS4 NBAS PAK1 SMPD3 TIMP2

Column: PUL2-13-e12191-s003.xlsx-Sheet1-Unnamed_232
Caption: their association with complicated COVID‐19 infection. The endophenotype‐associated genes can be found in File **S3**  Supporting information  Click here for additional data file
Genes (9): BAMBI CD40 EGF IL23R IRF1 MDM2 OLR1 PTPRF SCARA5

Column: PUL2-13-e12191-s003.xlsx-Sheet1-Unnamed_233
Caption: their association with complicated COVID‐19 infection. The endophenotype‐associated genes can be found in File **S3**  Supporting information  Click here for additional data file
Genes (9): ABCD1 CD40LG COL4A1 ESR1 IRF5 NDEL1 POLR3E RIPK1 SHH

Column: PUL2-13-e12191-s003.xlsx-Sheet1-Unnamed_234
Caption: their association with complicated COVID‐19 infection. The endophenotype‐associated genes can be found in File **S3**  Supporting information  Click here for additional data file
Genes (9): CCT2 CLU DSP HP1BP3 IL21 KIR2DS1 MT-ND3 NT5E TSEN15

Column: PUL2-13-e12191-s003.xlsx-Sheet1-Unnamed_235
Caption: their association with complicated COVID‐19 infection. The endophenotype‐associated genes can be found in File **S3**  Supporting information  Click here for additional data file
Genes (9): ARHGEF10 CXCL5 EDNRA ITGA1 ITK LYPLAL1 MT-ND1 SLC22A4 STMN1

Column: PUL2-13-e12191-s003.xlsx-Sheet1-Unnamed_236
Caption: their association with complicated COVID‐19 infection. The endophenotype‐associated genes can be found in File **S3**  Supporting information  Click here for additional data file
Genes (9): CARD8 CDH13 LCAT MAPK9 PHF10 SFTPD SH2B3 SRPK2 ZNF16

Column: PUL2-13-e12191-s003.xlsx-Sheet1-Unnamed_237
Caption: their association with complicated COVID‐19 infection. The endophenotype‐associated genes can be found in File **S3**  Supporting information  Click here for additional data file
Genes (9): CDC123 FUT2 HTR2A LMNA MAPK8 PDCD1 SERINC3 SLCO1B1 TM6SF1

Column: PUL2-13-e12191-s003.xlsx-Sheet1-Unnamed_238
Caption: their association with complicated COVID‐19 infection. The endophenotype‐associated genes can be found in File **S3**  Supporting information  Click here for additional data file
Genes (9): ADD1 B4GALT1 BHLHE40 ERAP1 GRAP2 HLA-C IL3 PRB1 WRN

Column: PUL2-13-e12191-s003.xlsx-Sheet1-Unnamed_239
Caption: their association with complicated COVID‐19 infection. The endophenotype‐associated genes can be found in File **S3**  Supporting information  Click here for additional data file
Genes (9): ANXA5 COTL1 DUOX2 ETFDH GPX4 HLA-G NFKBIE RAB27A STAB2

Column: PUL2-13-e12191-s003.xlsx-Sheet1-Unnamed_240
Caption: their association with complicated COVID‐19 infection. The endophenotype‐associated genes can be found in File **S3**  Supporting information  Click here for additional data file
Genes (9): ASAH1 CLCF1 DUOX1 EDEM2 F2R IL1R1 NR3C1 P2RX7 SHB

Column: PUL2-13-e12191-s003.xlsx-Sheet1-Unnamed_241
Caption: their association with complicated COVID‐19 infection. The endophenotype‐associated genes can be found in File **S3**  Supporting information  Click here for additional data file
Genes (9): CEBPB EHF FOXP3 FUT2 GCK HGF MICB PF4 RAB7A

Column: PUL2-13-e12191-s003.xlsx-Sheet1-Unnamed_242
Caption: their association with complicated COVID‐19 infection. The endophenotype‐associated genes can be found in File **S3**  Supporting information  Click here for additional data file
Genes (9): AMPD1 DDRGK1 FCGR2A GPR37L1 GTF3A IRAK4 PDXDC1 PLA2G1B RAB5C

Column: PUL2-13-e12191-s003.xlsx-Sheet1-Unnamed_243
Caption: their association with complicated COVID‐19 infection. The endophenotype‐associated genes can be found in File **S3**  Supporting information  Click here for additional data file
Genes (9): APPL1 CARD8 FCGR3B H2AC8 HNRNPD NFE2L2 PLA2G2A PRKCZ TNFRSF6B

Column: PUL2-13-e12191-s003.xlsx-Sheet1-Unnamed_244
Caption: their association with complicated COVID‐19 infection. The endophenotype‐associated genes can be found in File **S3**  Supporting information  Click here for additional data file
Genes (9): FZD1 IL10 RECK SAA1 SCAP SERPINF2 SLC17A5 TNFSF8 TREM1

Column: PUL2-13-e12191-s003.xlsx-Sheet1-Unnamed_245
Caption: their association with complicated COVID‐19 infection. The endophenotype‐associated genes can be found in File **S3**  Supporting information  Click here for additional data file
Genes (9): CD70 CLU FCN2 MERTK PALLD PLA2G4A PLAU RBM11 SCD

Column: PUL2-13-e12191-s003.xlsx-Sheet1-Unnamed_246
Caption: their association with complicated COVID‐19 infection. The endophenotype‐associated genes can be found in File **S3**  Supporting information  Click here for additional data file
Genes (9): ASH2L DDAH2 GHRL LRPAP1 PPIF PTPN22 SLC15A4 TLR9 ZRANB1

Column: PUL2-13-e12191-s003.xlsx-Sheet1-Unnamed_247
Caption: their association with complicated COVID‐19 infection. The endophenotype‐associated genes can be found in File **S3**  Supporting information  Click here for additional data file
Genes (9): AP1B1 CFH CFLAR FADS2 GAS6 ICAM3 MGP NOS1AP PEMT

Column: PUL2-13-e12191-s003.xlsx-Sheet1-Unnamed_248
Caption: their association with complicated COVID‐19 infection. The endophenotype‐associated genes can be found in File **S3**  Supporting information  Click here for additional data file
Genes (9): CD40LG COPRS DDOST DHCR7 GBA1 IL33R MAF1 MEF2A UCP2

Column: PUL2-13-e12191-s003.xlsx-Sheet1-Unnamed_249
Caption: their association with complicated COVID‐19 infection. The endophenotype‐associated genes can be found in File **S3**  Supporting information  Click here for additional data file
Genes (9): CELSR1 FDFT1 MEFV NRDC PLCG1 PTGS2 SLC2A3 TCF7 USP14

Column: PUL2-13-e12191-s003.xlsx-Sheet1-Unnamed_250
Caption: their association with complicated COVID‐19 infection. The endophenotype‐associated genes can be found in File **S3**  Supporting information  Click here for additional data file
Genes (9): ANXA1 ANXA3 C1QTNF1 CGA DEAF1 FGR MMP7 TBXA2R VAMP8

Column: PUL2-13-e12191-s003.xlsx-Sheet1-Unnamed_251
Caption: their association with complicated COVID‐19 infection. The endophenotype‐associated genes can be found in File **S3**  Supporting information  Click here for additional data file
Genes (9): CBS CNOT6L CXCR4 FHL1 MMP14 MTTP NIT2 PLEKHH2 RBPJ

Column: PUL2-13-e12191-s003.xlsx-Sheet1-Unnamed_252
Caption: their association with complicated COVID‐19 infection. The endophenotype‐associated genes can be found in File **S3**  Supporting information  Click here for additional data file
Genes (9): CD3E EEF2 GNG2 LINGO2 MTAP NLRP1 RBFA TSLP VAMP3
